Source: Rummagene, which extracts columns of genes from supplementary tables. Genes are given as human symbols even where the study used another organism, and not in the table's order.

Genes (25): ATG5, BAX, CASP1, CASP8, CD4, CD8A, CD8B, CXCR3, ENTPD1, FOXP3, IFNG, IFNGR1, IL10, IL17A, IL17RA, IL1B, IL1R1, IL6, LY96, MYD88, NT5E, PDIA3, PIK3CA, PRF1, TNF
Column: DataSheet1.docx-0-Abhishek_et_al

Genes (14): ANXA1, CXCL10, EIF2A, EIF2AK1, EIF2AK2, EIF2AK4, HGF, IFNAR1, IFNAR2, IFNE, IFNK, IFNW1, LRP1, MET
Column: DataSheet1.docx-0-Huang_et_al

Genes (22): AGER, AIM2, BCL2, CASR, CGAS, CLEC4E, CLEC7A, FPR2, HMGN1, HSPA4, IFIH1, IL1A, IL33, P2RY12, P2RY6, PPIA, RIGI, ROCK1, TLR2, TLR7, TLR9, TREM1
Column: DataSheet1.docx-0-Xu_et_al

Genes (472): ABCD2, ADAMDEC1, ADGRE1, ADGRE2, ADGRF1, ADGRF4, AIF1, AIM2, AKR1B10, AKR1C1, AKR1C2, ALOX5, ALOX5AP, AOAH, APBB1IP, APOBEC3G, APOC1, APOL1, APOL3, APOL6, AQP9, ARHGAP15, ARHGAP30, ARHGAP9, ARHGEF6, B2M, BATF, BATF2, BCL2A1, BHLHE22, BIN2, BIRC3, BLK, BTK, BTLA, C16orf54, C1QA, C1QB, C1QC, C1S, C1orf162, C3AR1, CALHM6, CARD16, CASP1, CCL13, CCL18, CCL19, CCL3, CCL3L1, CCL4, CCL4L2, CCL5, CCL8, CCR1, CCR2, CCR4, CCR5, CCR7, CCRL2, CD14, CD163, CD180, CD1E, CD2, CD200R1, CD209, CD226, CD244, CD247, CD27, CD274, CD28, CD300A, CD300C, CD300E, CD300LF, CD33, CD37, CD38, CD3D, CD3E, CD3G, CD4, CD40LG, CD48, CD5, CD52, CD53, CD6, CD68, CD69, CD7, CD79A, CD80, CD84, CD86, CD8A, CD96, CEACAM3, CEACAM4, CEACAM5, CEACAM6, CHI3L2, CHIT1, CIITA, CLEC10A, CLEC12A, CLEC2B, CLEC4A, CLEC4E, CLEC5A, CLEC7A, CLECL1, CMKLR1, CORO1A, COXFA4L3, CPA3, CPA4, CRTAM, CSF1R, CSF2RA, CSF2RB, CST7, CSTA, CTLA4, CTSE, CTSS, CTSW, CX3CR1, CXCL1, CXCL10, CXCL11, CXCL13, CXCL5, CXCL6, CXCL8, CXCL9, CXCR1, CXCR2, CXCR3, CXCR6, CYBB, CYP24A1, CYTH4, CYTIP, DAPP1, DMBT1, DOCK10, DOCK2, DOK2, DPYD, DUSP5, EBI3, EOMES, EPSTI1, ETV7, EVI2A, EVI2B, FASLG, FCER1G, FCGR1A, FCGR2A, FCGR2B, FCGR2C, FCGR3A, FCGR3B, FCN1, FCRL2, FCRL3, FCRL5, FCRLA, FERMT3, FFAR2, FGD2, FGL2, FGR, FPR1, FPR2, FPR3, FUT7, FYB1, GAPT, GBP1, GBP2, GBP4, GBP5, GFI1, GIMAP4, GIMAP5, GIMAP6, GIMAP7, GMFG, GNGT2, GNLY, GPR171, GPR174, GPR183, GPR25, GPR34, GPR65, GPR84, GRAP2, GZMA, GZMB, GZMH, GZMK, GZMM, HAVCR2, HCK, HCST, HK3, HLA-DOA, HLA-DPA1, HLA-DPB1, HLA-DQA1, HLA-DQA2, HLA-DQB1, HLA-DQB2, HLA-DRA, HLA-DRB1, HLA-DRB5, HSD11B1, HTRA4, ICAM1, ICAM3, ICOS, IDO1, IFI44L, IFIT2, IFIT3, IFNG, IGFL2, IGLL5, IKZF1, IL10RA, IL12RB1, IL16, IL18, IL18RAP, IL1A, IL1B, IL1RN, IL21R, IL2RA, IL2RB, IL2RG, IL33R, IL6, IL7R, IRF4, IRF8, ITGAL, ITGAM, ITGAX, ITGB2, ITK, JAML, JCHAIN, KCNA3, KCNK13, KIR2DL4, KLHDC7B, KLRB1, KLRC1, KLRD1, KYNU, LAG3, LAIR1, LAPTM5, LAX1, LBP, LCK, LCN2, LCP1, LCP2, LGALS2, LILRA1, LILRA2, LILRA5, LILRA6, LILRB1, LILRB2, LILRB3, LILRB4, LILRB5, LIPH, LOC102723407, LRRC25, LRRK2, LSP1, LST1, LTA, LTF, LY6D, LY86, LY9, LY96, LYZ, MARCO, MCEMP1, MEI1, MMP12, MMP3, MMP7, MMP9, MNDA, MPEG1, MRC1, MS4A1, MS4A4A, MS4A6A, MS4A7, MSR1, MUC5AC, MUC5B, MYO1F, MYO1G, MZB1, NCF1, NCF2, NCF4, NCKAP1L, NCOR2, NCR3, NEURL3, NKG7, NLRP3, NOS2, NPL, NUGGC, OAS1, OAS2, OASL, ODAM, OLR1, OR2I1, OSCAR, OSM, P2RX1, P2RX7, P2RY10, P2RY13, P2RY8, PADI1, PARP15, PDCD1, PDCD1LG2, PIK3CG, PIK3R5, PLA2G2D, PLAAT4, PLEK, POU2AF1, PRF1, PRKCB, PSMB9, PSORS1C2, PSTPIP1, PTAFR, PTPN22, PTPN7, PTPRC, PYHIN1, RAC2, RASAL3, RCSD1, RGS1, RGS18, RHOH, RNASE2, RNASE6, RSAD2, S100A12, S100A8, S100A9, S1PR4, SAA1, SAA2, SAMD9L, SAMSN1, SASH3, SCIMP, SCML4, SELL, SELPLG, SH2D1A, SH2D1B, SIGLEC1, SIGLEC10, SIGLEC11, SIGLEC12, SIGLEC14, SIGLEC7, SIGLEC8, SIGLEC9, SIRPB1, SIRPB2, SIRPG, SIT1, SLA, SLA2, SLAMF1, SLAMF6, SLAMF7, SLAMF8, SLC15A3, SLC5A5, SLC6A14, SLC7A7, SLCO2B1, SLCO4A1, SLFN12L, SNX20, SP140, SPI1, SPIB, SPN, SPP1, SRGN, STAP1, STAT1, STX11, SUCNR1, TAGAP, TAP1, TASL, TBX21, TCL1A, TCN1, TDO2, TESPA1, TFEC, THEMIS, TIFAB, TIGIT, TIMD4, TIPE2, TLR10, TLR7, TLR8, TMEM150B, TMEM156, TMEM255A, TMEM71, TMIGD2, TNFAIP6, TNFRSF13B, TNFRSF17, TNFRSF1B, TNFRSF9, TNFSF13B, TNIP3, TRAF3IP3, TRAT1, TYMP, TYROBP, UBASH3A, UBD, VCAM1, VNN2, VSIG4, WARS1, WAS, XCL2, XCR1, XDH, XIRP1, ZBED2, ZBP1, ZNF683, ZNF831
Column: DataSheet1.docx-1-TCGA_Up-regulated_genes

Genes (129): ACTL8, ACTN2, APOA1, ARHGDIG, ASPNAT, ATP4A, AZGP1, BARX1, C1QL4, C2CD4C, CACNA1B, CACNA2D2, CALCB, CAMK2B, CAMKV, CASQ1, CCER2, CCKBR, CDH23, CELF3, CELF5, CHD5, CHRNA3, CHST8, CNTN2, COL9A3, CRABP1, CRTAC1, CTXND1, CUX2, CYP2W1, DAB1, DAND5, DBH, DDX25, DLGAP3, DLL3, DUSP26, EBF3, ELAVL3, ELOVL2, ERAS, F10, F7, FBN3, FGF8, FLG, FMN2, FNDC5, FXYD7, GABBR2, GALNT8, GCGR, GCK, GFAP, GFRA3, GNG4, GRIN2B, HHATL, HIF3A, HMGA2, IGDCC3, IGF2, IGLON5, ILDR2, KCNC1, KCNF1, KCNH6, KCNIP1, KCNJ4, KIRREL3, KLK4, LRFN5, LY6H, MAGEL2, MT3, MUC6, MYH7B, NKX3-2, NKX6-1, NTF3, NTNG1, NTSR1, PAX2, PCDHA1, PDZD4, PIK3C2G, PIWIL1, PLPPR3, PRDM16, PRRT4, PTGER1, PTPRT, RET, SCX, SERPINA6, SEZ6, SEZ6L, SFRP5, SHISA3, SLC12A3, SLC30A3, SLC35F1, SLITRK5, SNAP91, SOX11, SPSB4, ST8SIA5, SYCE1L, TAGLN3, TCF15, TLCD3B, TMEM151B, TMEM179, TMEM190, TMEM59L, TRH, TRIM71, TRPM5, TSPEAR, TTYH1, TUBB2B, UGT3A2, UPK1A, UPK2, USH1G, ZFR2, ZMAT4, ZNF536
Column: DataSheet1.docx-1-TCGA_Down-regulated_genes

Genes (114): ADAMDEC1, AIF1, APOL1, ASPN, BST2, C16orf54, C1QA, C1QB, C1S, C3, CALHM6, CALM1, CARD16, CASP1, CCL18, CCL5, CD14, CD163, CD2, CD3G, CD52, CD74, CHL1, CLEC5A, CPA3, CRISPLD1, CSF2RB, CTSO, CX3CR1, CXCL10, CXCL11, CXCL9, DDX60, DIRAS2, DPYD, EIF4E3, ENPP2, EPB41L3, EVI2A, EVI2B, FGL2, FHL2, FPR3, GBP1, GIMAP2, GIMAP4, GNB4, GNG2, GPR65, GSPT2, GZMA, GZMK, HLA-B, HLA-DPA1, HLA-DPB1, HLA-DQB1, HLA-DRA, HLA-F, HLA-G, HTR2B, ICOS, IDO1, IFI27, IFI44L, IFI6, IFIH1, IFIT1, IFIT3, ISOC1, ITGB2, LAP3, LAPTM5, LIPA, LYZ, MAOB, MNDA, MRGPRF, MS4A4A, MS4A7, MX1, NAP1L2, NHERF1, NKG7, OAS2, OLFML3, P2RY13, PLAC8, PLSCR1, PSMB8, PSMB9, PTGER2, PTGER4, PTPRC, RGS1, RTN1, RTP4, SAMD9, SAMSN1, SERPING1, SGMS2, SLAMF8, SLC15A3, SPARCL1, SRGN, STAT1, STOM, SYNC, TCEAL7, TGFBR2, TMEM200A, TREM2, UBASH3A, UBE2L6, VCAM1
Column: DataSheet1.docx-1-GEO_Up-regulated_genes

Paper: PMC12328154
